Paper: PMC5303180
Gene lists read by software from the paper's tables and supplementary files (Rummagene). Names were converted to human gene symbols, whatever the organism studied; row order is not kept.

Column: v1.xml-Table_2-Unnamed_0
Genes (7): CCL2 CLEC4E CXCL8 IL1B MAP2K3 MYD88 RIPK2
